Gene lists read by software from the paper's tables and supplementary files (Rummagene). Names were converted to human gene symbols, whatever the organism studied; row order is not kept.

Genes (6): HLA-A, HLA-B, HLA-C, HLA-DPB1, HLA-DQB1, HLA-DRB1
Column: 1471-2164-14-355-S1.xlsx-Sheet1-Table_S1_PCR_primers_and_estimated_amplicon_size_for_the_6_HLA_genes
Caption: Genomic DNAs from 33 HLA homozygous cell lines, **1**  Additional file 1: Table S1PCR primers and estimated amplicon size for the 6 HLA genes  Click here for file

Paper: PMC3671147
